Paper: PMC12101260
Source: Rummagene, which extracts columns of genes from supplementary tables. Genes are given as human symbols even where the study used another organism, and not in the table's order.

Column: IJNS-11-00031.nxml-Table_1-Gene
Genes (40): ACADVL, HLCS, HPD, CBS, GCDH, MMADHC, MMUT, ACAD8, HADH, GNMT, ACADS, MAT1A, CPT2, ACADM, MMAA, IVD, SLC25A13, CPT1A, MLYCD, AHCY, ASL, CPS1, ASS1, HSD17B10, BCKDHA, TAT, MCC, SLC25A20, MMACHC, HADHA, ACAT1, MMAB, AUH, ACADSB, HMGCL, SLC22A5, FAH, MTHFR, PAH, ARG1
